Source: Rummagene, which extracts columns of genes from supplementary tables. Genes are given as human symbols even where the study used another organism, and not in the table's order.

Genes (47): ABCB1, ARHGAP25, ASF1B, ASPM, BCL3, BUB1, BUB1B, CD37, CDC20, CENPA, CENPF, CENPM, CKS2, CTPS1, FCMR, FEN1, GINS2, GMNN, H2AX, HLA-C, HLA-E, HLA-G, HMGB2, HMMR, ITGAM, KLF2, MKI67, POLD3, PXMP2, RAB29, RCC1, RGS1, RIGI, RNASEH2A, RPA3, RRM1, SEL1L, SLC2A3, SMARCA2, SMC4, ST6GAL1, STAT3, TACC1, TPP1, TYMS, ZFP36, ZWINT
Column: pmed.0050083.st003.doc-0-Unnamed_2
Caption: Hierarchical clustering using the top 50 most discriminant gene probe sets (**Table S3**)  The Top 50 Probe Sets Associated with WBCΔDay3(105 KB DOC)  Click here for additional data file

Paper: PMC2292747
